Source: Rummagene, which extracts columns of genes from supplementary tables. Genes are given as human symbols even where the study used another organism, and not in the table's order.

Genes (5): C2, C3, C4A, C5, C9
Column: EMMM-14-e15298.nxml--siRNA
Caption: are presented in Table 1. C6, C8, and C10 were then fully modified into C6G**2**  Genome‐wide off‐target evaluation via RNA‐seq and subsequent RT‐qPCR confirmationCXCL5PRMT6REEP3SGPP1PI4K2BFEM1BTRIQKPA2G4SEC23ACLNS1AERO1ASDC2BLMHSTYXGALNT7BET1SDE2ZNF460CLIC4MAPRE2RAB12

Genes (21): BET1, BLMH, CLIC4, CLNS1A, CXCL5, ERO1A, FEM1B, GALNT7, MAPRE2, PA2G4, PI4K2B, PRMT6, RAB12, REEP3, SDC2, SDE2, SEC23A, SGPP1, STYX, TRIQK, ZNF460
Column: EMMM-14-e15298.nxml--Gene_name

Paper: PMC8988202
